Paper: PMC12356745 (part 8 of 8)
Source: Rummagene, which extracts columns of genes from supplementary tables. Genes are given as human symbols even where the study used another organism, and not in the table's order.

Column: 12015_2025_10896_MOESM2_ESM.pdf-639-ENSG00000181135
Genes (45): ADCK5 BOP1 CATSPERQ CCDC166 CPSF1 CYC1 DGAT1 EPPK1 EXOSC4 FBXL6 FOXH1 GPAA1 GPT GRINA HGH1 HSF1 IQANK1 KIFC2 LRRC14 LRRC24 MAF1 MAPK15 MROH1 NRBP2 OPLAH PARP10 PLEC PPP1R16A PUF60 RECQL4 SACK1H SCRIB SCRT1 SCX SHARPIN SLC33A2 SLC39A4 SLC52A2 SPATC1 TMEM276 TMEM276-ZFTRAF1 TONSL VPS28 WDR97 ZFTRAF1

Column: 12015_2025_10896_MOESM2_ESM.pdf-643-ENSG00000122735
Genes (41): ARHGEF39 ARID3C ATOSB CA9 CCDC107 CCL19 CCL21 CCL27 CD72 CIMIP2B CNTFR CREB3 DCTN3 DNAJB5 ENHO FANCG GALT GBA2 HINT2 IL11RA LOC730098 MSMP NPR2 PHF24 PIGO RGP1 RPP25L RUSC2 SIGMAR1 SIT1 SPAG8 SPATA31F1 SPATA31F3 SPATA31G1 STOML2 TESK1 TLN1 TMEM8B TPM2 UNC13B VCP

Column: 12015_2025_10896_MOESM2_ESM.pdf-646-ENSG00000279715
Genes (44): AGTPBP1 AUH C9orf153 CDK20 CKS2 CTSL DAPK1 DIRAS2 FRMD3 GADD45G GAS1 GKAP1 GOLM1 HNRNPK IARS1 IDNK ISCA1 KIF27 LOC122394732 NAA35 NFIL3 NTRK2 NXNL2 QNG1 RASEF RMI1 ROR2 S1PR3 SECISBP2 SEMA4D SHC3 SLC28A3 SPATA31C1 SPATA31C2 SPATA31D1 SPATA31D3 SPATA31D4 SPATA31E1 SPIN1 SPTLC1 SYK TLE1 TUT7 UBQLN1

Column: 12015_2025_10896_MOESM2_ESM.pdf-649-ENSG00000095209
Genes (47): ABITRAM ACTL7A ACTL7B ALAD BSPRY C9orf152 CDC26 CTNNAL1 DNAJC25 DNAJC25-GNG10 ECPAS ELP1 EPB41L4B FKBP15 FRRS1L GNG10 HDHD3 HSDL2 INIP KIAA1958 KLF4 LPAR1 MUSK OR2K2 PALM2AKAP2 PRPF4 PTBP3 PTGR1 PTPN3 RAD23B RNF183 SHOC1 SLC31A1 SLC31A2 SLC46A2 SNX30 SUSD1 SVEP1 TMEM245 TXN TXNDC8 UGCG WDR31 ZFP37 ZNF462 ZNF483 ZNF883

Column: 12015_2025_10896_MOESM2_ESM.pdf-652-ENSG00000196152
Genes (45): AK1 BBLN CDK9 CERCAM CFAP157 CIZ1 COQ4 DNM1 DPM2 DYNC2I2 EEIG1 ENDOG ENG FPGS GLE1 GOLGA2 KYAT1 LCN2 LRRC8A LRSAM1 NAIF1 NIBAN2 ODF2 PIP5KL1 PKN3 PTGES2 PTRH1 RPL12 SET SH2D3C SLC25A25 SLC27A4 SPOUT1 SPTAN1 ST6GALNAC4 ST6GALNAC6 STXBP1 SWI5 TBC1D13 TOR2A TRUB2 TTC16 URM1 ZDHHC12 ZER1

Column: 12015_2025_10896_MOESM2_ESM.pdf-653-ENSG00000175287
Genes (43): ABL1 AIF1L ASB6 ASS1 C9orf50 C9orf78 CRAT DOLK DOLPP1 EXOSC2 FAM78A FIBCD1 FNBP1 FUBP3 GPR107 HMCN2 IER5L LAMC3 LOC128092248 MED27 MIGA2 NCS1 NTMT1 NTNG2 NUP188 NUP214 PLPP7 POMT1 PRDM12 PRRC2B PRRT1B PRRX2 PTGES PTPA QRFP RAPGEF1 SETX SH3GLB2 TOR1A TOR1B TTF1 UCK1 USP20

Column: 12015_2025_10896_MOESM2_ESM.pdf-655-ENSG00000236543
Genes (41): AGPAT2 AJM1 C8G CAMSAP1 CARD9 CCDC183 CCDC187 CLIC3 DIPK1B DNLZ EDF1 EGFL7 ENTR1 FBXW5 GLT6D1 GPSM1 INPP5E KCNT1 LCN10 LCN12 LCN15 LCN6 LCN8 LCN9 LCNL1 LHX3 MAMDC4 NACC2 NOTCH1 PHPT1 PMPCA PTGDS QSOX2 RABL6 SEC16A SNAPC4 SOHLH1 TMEM141 TMEM250 TRAF2 UBAC1

Column: 12015_2025_10896_MOESM2_ESM.pdf-656-ENSG00000107331
Genes (45): ANAPC2 ARRDC1 CACNA1B CIMIP2A CYSRT1 DIP2C DPH7 DPP7 EHMT1 ENTPD2 ENTPD8 EXD3 FUT7 GRIN1 GTPBP4 IDI1 IDI2 LARP4B LOC122513141 LRRC26 MAN1B1 MRPL41 NDOR1 NELFB NOXA1 NPDC1 NRARP NSMF PNPLA7 RNF208 RNF224 SAPCD2 SLC34A3 SSNA1 STPG3 TMEM203 TMEM210 TOR4A TPRN TUBB4B TUBB8 UAP1L1 WDR37 ZMYND11 ZMYND19

Column: 12015_2025_10896_MOESM2_ESM.pdf-658-ENSG00000065328
Genes (46): ACBD7 ARL5B BEND7 BMI1 C1QL3 CACNB2 CDNF COMMD3 COMMD3-BMI1 CUBN DCLRE1C DNAJC1 EBLN1 FAM107B FAM171A1 FRMD4A HACD1 HSPA14 ITGA8 MALRD1 MEIG1 MINDY3 MLLT10 MRC1 MSANTD7 NEBL NMT2 NSUN6 OLAH PHYH PLXDC2 PRPF18 PTER RPP38 RSU1 SEPHS1 SKIDA1 SLC39A12 SPAG6 ST8SIA6 STAM SUV39H2 TMEM236 TRDMT1 UCMA VIM

Column: 12015_2025_10896_MOESM2_ESM.pdf-664-ENSG00000166507
Genes (41): ADK ANXA11 AP3M1 CAMK2G CDHR1 COMTD1 DLG5 DUSP13A DUSP13B DUSP29 DYDC1 DYDC2 EIF5AL1 GHITM GPR15LG KAT6B KCNMA1 LRIT2 LRMDA MAT1A NRG3 NUTM2B NUTM2E PLAC9 PLAU POLR3A PPIF PRXL2A RPS24 SAMD8 SFTPA1 SFTPA2 SFTPD SH2D4B TMEM254 TSPAN14 VCL VDAC2 ZCCHC24 ZMIZ1 ZNF503

Column: 12015_2025_10896_MOESM2_ESM.pdf-672-ENSG00000108010
Genes (43): ADAM8 ADGRA1 B4GALNT4 BET1L BNIP3 CALY CFAP46 CIMAP1A CYP2E1 DPYSL4 ECHS1 FRG2B FUOM IFITM1 IFITM2 IFITM3 IFITM5 INPP5A JAKMIP3 KNDC1 LRRC27 MTG1 NKX6-2 NLRP6 PAOX PGGHG PPP2R2D PRAP1 PSMD13 PWWP2B RIC8A SCART1 SCGB1C1 SIRT3 SPRN STK32C SYCE1 TCERG1L TUBGCP2 UTF1 VENTX ZNF511 ZNF511-PRAP1

Column: 12015_2025_10896_MOESM2_ESM.pdf-687-ENSG00000184999
Genes (47): ATG2A ATL3 BAD CATSPERZ CCDC88B CDC42BPG COX8A DNAJC4 EHD1 ESRRA FERMT3 FKBP2 FLRT1 GPR137 KCNK4 LGALS12 LOC114841035 MACROD1 MAP4K2 MARK2 MEN1 NAA40 NRXN2 NUDT22 OTUB1 PLAAT2 PLAAT3 PLAAT4 PLAAT5 PLCB3 PPP1R14B PRDX5 PYGM RASGRP2 RCOR2 RPS6KA4 RTN3 SF1 SLC22A11 SLC22A12 SLC22A9 SPINDOC STIP1 TRMT112 TRPT1 VEGFB ZFTA

Column: 12015_2025_10896_MOESM2_ESM.pdf-693-ENSG00000048649
Genes (35): AAMDC ALG8 ANKRD42 CCDC81 CCDC83 CCDC89 CCDC90B CREBZF DDIAS DLG2 EED FAM181B FZD4 GAB2 HIKESHI INTS4 KCTD14 KCTD21 ME3 NARS2 NDUFC2 NDUFC2-KCTD14 PCF11 PICALM PRCP PRSS23 RAB30 RAB38 SYTL2 TENM4 THRSP TMEM126A TMEM126B TMEM135 USP35

Column: 12015_2025_10896_MOESM2_ESM.pdf-696-ENSG00000137692
Genes (45): AASDHPPT ACAT1 ALG9 ALKBH8 ARHGAP20 ATM BTG4 C11orf65 C11orf87 CARD16 CARD18 CASP1 CASP4 CASP5 CFAP68 CRYAB CUL5 CWF19L2 DDI1 DDX10 DYNC2H1 ELMOD1 EXPH5 FDX1 FDXACB1 GRIA4 GUCY1A2 HOATZ HSPB2 KBTBD3 LAYN MSANTD4 NPAT PDGFD POGLUT3 POU2AF1 POU2AF2 POU2AF3 PPP2R1B RAB39A RDX SIK2 SLC35F2 SLN ZC3H12C

Column: 12015_2025_10896_MOESM2_ESM.pdf-699-ENSG00000172350
Genes (46): ARHGEF12 BLID BSX C1QTNF5 CBL CLMP CRTAM DRC12 GRAMD1B GRIK4 HSPA8 JHY MCAM MFRP NECTIN1 NHERF4 NLRX1 OAF OR10D3 OR10G4 OR10G6 OR10G7 OR10G8 OR10G9 OR10S1 OR4D5 OR6M1 OR6T1 OR6X1 OR8D4 OR8G3 POU2F3 RNF26 SC5D SCN3B SORL1 TBCEL TECTA THY1 TLCD5 TMEM225 TRIM29 UBASH3B USP2 VWA5A ZNF202

Column: 12015_2025_10896_MOESM2_ESM.pdf-704-ENSG00000089818
Genes (42): A2M A2ML1 AICDA CD69 CLEC12A CLEC12B CLEC1A CLEC1B CLEC2A CLEC2B CLEC2D CLEC4A CLEC4D CLEC4E CLEC6A CLEC7A CLEC9A EIF2S3B FAM90A1 GABARAPL1 KLRB1 KLRC1 KLRC2 KLRC3 KLRC4 KLRD1 KLRF1 KLRF2 KLRG1 KLRK1 M6PR MAGOHB MFAP5 OLR1 PHC1 PZP RIMKLB STYK1 TAS2R7 TMEM52B YBX3 ZNF705A

Column: 12015_2025_10896_MOESM2_ESM.pdf-705-ENSG00000121314
Genes (42): APOLD1 ATF7IP BCL2L14 BORCS5 CDKN1B CREBL2 DDX47 DUSP16 EMP1 ETV6 FAM234B GPR19 GPRC5A GPRC5D GRIN2B GSG1 GUCY2C H2AJ H4C16 HEBP1 LRP6 MANSC1 PLBD1 PRB1 PRB2 PRB3 PRB4 PRH1 PRH2 PRR4 SMIM10L1 TAS2R10 TAS2R13 TAS2R19 TAS2R20 TAS2R30 TAS2R31 TAS2R42 TAS2R43 TAS2R46 TAS2R50 TAS2R9

Column: 12015_2025_10896_MOESM2_ESM.pdf-706-ENSG00000084463
Genes (44): ABCC9 AEBP2 ARHGDIB ART4 BCAT1 C12orf60 C2CD5 CAPZA3 CMAS DERA DNAI7 EPS8 ERP27 ETNK1 GOLT1B GYS2 IAPP IRAG2 KCNJ8 LDHB LMO3 MGP MGST1 PDE3A PDE6H PIK3C2G PLCZ1 PLEKHA5 PTPRO PYROXD1 RECQL RERG RERGL SLC15A5 SLCO1A2 SLCO1B1 SLCO1B3 SLCO1B3-SLCO1B7 SLCO1C1 SMCO3 SOX5 SPX ST8SIA1 STRAP

Column: 12015_2025_10896_MOESM2_ESM.pdf-711-ENSG00000172867
Genes (46): AAAS AMHR2 ATF7 ATF7-NPFF ATP5MC2 CALCOCO1 CSAD EIF4B ESPL1 HOXC10 HOXC11 HOXC12 HOXC13 HOXC4 HOXC5 HOXC6 HOXC8 HOXC9 IGFBP6 ITGB7 KRT1 KRT18 KRT3 KRT4 KRT76 KRT77 KRT78 KRT79 KRT8 LOC122455340 MAP3K12 MYG1 NPFF PCBP2 PFDN5 PRR13 RARG SLC61A1 SMUG1 SOAT2 SP1 SP7 SPRYD3 TARBP2 TNS2 ZNF740

Column: 12015_2025_10896_MOESM2_ESM.pdf-714-ENSG00000182199
Genes (41): AGAP2 ARHGAP9 ARHGEF25 ATP23 AVIL AVPR1A B4GALNT1 C12orf56 CDK4 COXFA4L2 CTDSP2 CYP27B1 DCTN2 DDIT3 DPY19L2 DTX3 EEF1AKMT3 GLI1 INHBC INHBE KICS2 KIF5A LOC128125814 LRIG3 MARCHF9 MARS1 MBD6 METTL1 MON2 OS9 PIP4K2C PPM1H R3HDM2 RXYLT1 SLC16A7 SRGAP1 STAC3 TAFA2 TSFM TSPAN31 USP15

Column: 12015_2025_10896_MOESM2_ESM.pdf-717-ENSG00000139324
Genes (44): AMDHD1 ANKS1B APAF1 ATP2B1 BTG1 CCDC38 CCER1 CDK17 CEP83 CFAP54 CRADD DCN DUSP6 EEA1 ELK3 EPYC FGD6 GALNT4 GARIN6 HAL IKBIP KERA KITLG LTA4H LUM METAP2 MRPL42 NDUFA12 NEDD1 NR2C1 NTN4 NUDT4 PLEKHG7 PLXNC1 POC1B POC1B-GALNT4 SLC25A3 SNRPF SOCS2 TMCC3 TMPO UBE2N USP44 VEZT

Column: 12015_2025_10896_MOESM2_ESM.pdf-721-ENSG00000111412
Genes (45): ACADS BICDL1 C12orf43 CABP1 CCDC60 CIT COQ5 COX6A1 DYNLL1 FBXO21 FBXW8 GATC GCN1 HNF1A HRK HSPB8 KSR2 LOC128071547 MLEC MSI1 NOS1 OASL P2RX7 PEBP1 PLA2G1B POP5 PRKAB1 PXN RAB35 RFC5 RNF10 RNFT2 RPLP0 SIRT4 SPPL3 SRRM4 SRSF9 SUDS3 TAOK3 TESC TMEM233 TRIAP1 UNC119B VSIG10 WSB2

Column: 12015_2025_10896_MOESM2_ESM.pdf-722-ENSG00000135124
Genes (42): ABCB9 ANAPC5 ARL6IP4 B3GNT4 BCL7A CAMKK2 CCDC62 CDK2AP1 CFAP251 CLIP1 DENR DIABLO HCAR1 HCAR2 HCAR3 HIP1R HPD IL31 KDM2B KMT5A KNTC1 LOC128125816 LRRC43 MLXIP MORN3 MPHOSPH9 MTRFR OGFOD2 ORAI1 PITPNM2 PSMD9 RHOF RILPL2 RNF34 RSRC2 SBNO1 SETD1B SNRNP35 TMEM120B VPS33A VPS37B ZCCHC8

Column: 12015_2025_10896_MOESM2_ESM.pdf-727-ENSG00000102802
Genes (43): ALG5 B3GLCT BRCA2 CCDC169 CCDC169-SOHLH2 CCNA1 COG6 CSNK1A1L DCLK1 ELF1 EXOSC8 FOXO1 FREM2 FRY HSPH1 KBTBD6 KL LHFPL6 MAB21L1 MRPS31 N4BP2L1 N4BP2L2 NBEA NHLRC3 PDS5B POSTN PROSER1 RFC3 RFXAP RXFP2 SERTM1 SLC25A15 SMAD9 SOHLH2 SPART STARD13 STOML3 SUPT20H TEX26 TRPC4 UFM1 WBP4 ZAR1L

Column: 12015_2025_10896_MOESM2_ESM.pdf-730-ENSG00000237378
Genes (39): ABCC4 ACOD1 BORA CLDN10 CLN5 COMMD6 DACH1 DCT DIS3 EDNRB FBXL3 GPC5 GPC6 GPR180 KCTD12 KLF12 KLF5 KLHL1 LMO7 LOC127898562 LOC647264 MYCBP2 MZT1 NDFIP2 OBI1 PCDH9 PIBF1 POU4F1 RBM26 SCEL SLAIN1 SLITRK1 SLITRK5 SLITRK6 SOX21 SPRY2 TBC1D4 TGDS UCHL3

Column: 12015_2025_10896_MOESM2_ESM.pdf-733-ENSG00000169488
Genes (43): ANG APEX1 ARHGEF40 CCNB1IP1 EDDM3A EDDM3B HNRNPC KLHL33 METTL17 NDRG2 OR11G2 OR11H4 OR11H6 OR4K13 OR4K14 OR4K17 OR4L1 OR4N5 OR5AU1 OR6S1 OSGEP PARP2 PIP4P1 PNP RNASE1 RNASE10 RNASE11 RNASE12 RNASE13 RNASE2 RNASE3 RNASE4 RNASE6 RNASE7 RNASE8 RNASE9 RPGRIP1 SLC39A2 TEP1 TMEM253 TPPP2 TTC5 ZNF219

Column: 12015_2025_10896_MOESM2_ESM.pdf-737-ENSG00000100813
Genes (43): AP1G2 BCL2L2 BCL2L2-PABPN1 C14orf119 CARMIL3 CEBPE CHMP4A CIROP CMTM5 CPNE6 DCAF11 DHRS2 DHRS4 DHRS4L2 EFS EMC9 FITM1 HOMEZ IL25 IPO4 IRF9 JPH4 MDP1 MYH6 MYH7 NEDD8 NEDD8-MDP1 NGDN NRL PABPN1 PCK2 PPP1R3E PSME1 PSME2 REC8 RNF212B RNF31 SLC22A17 SLC7A8 THTPA TM9SF1 TSSK4 ZFHX2

Column: 12015_2025_10896_MOESM2_ESM.pdf-742-ENSG00000089775
Genes (45): ACTN1 AKAP5 ARG2 ATP6V1D CCDC177 CCDC196 CHURC1 CHURC1-FNTB COX16 DCAF5 EIF2S1 ERH EXD2 FNTB FUT8 GALNT16 GARIN2 GPHN GPX2 HSPA2 MAX PALS1 PIGH PLEK2 PLEKHD1 PLEKHG3 PLEKHH1 PPP1R36 RAB15 RAD51B RDH11 RDH12 SLC10A1 SLC39A9 SLC8A3 SMOC1 SPTB SRSF5 SUSD6 SYNJ2BP-COX16 TMEM229B VTI1B ZBTB1 ZFP36L1 ZFYVE26

Column: 12015_2025_10896_MOESM2_ESM.pdf-752-ENSG00000175344
Genes (40): ACTC1 AQR ARHGAP11A ARHGAP11A-SCG5 AVEN BMF BUB1B CDIN1 CHRM5 DPH6 EIF2AK4 EMC4 EMC7 FMN1 FSIP1 GJD2 GOLGA8A GOLGA8B GOLGA8K GOLGA8N GOLGA8O GPR176 GREM1 KATNBL1 LPCAT4 MEIS2 NANOGP8 NOP10 NUTM1 PGBD4 RASGRP1 RYR3 SCG5 SLC12A6 SPRED1 SRP14 THBS1 TMCO5A TSLIG3B ZNF770

Column: 12015_2025_10896_MOESM2_ESM.pdf-753-ENSG00000279537
Genes (45): ANKRD63 BAHD1 C15orf62 CCDC32 CCDC9B CHAC1 CHP1 CHST14 DISP2 DLL4 DNAJC17 EHD4 EXD1 GCHFR INAFM2 INO80 ITPKA IVD JMJD7 JMJD7-PLA2G4B KNL1 KNSTRN LTK MAPKBP1 MGA NDUFAF1 NUSAP1 OIP5 PHGR1 PLA2G4B PLA2G4D PLA2G4E PLCB2 PPP1R14D RAD51 RHOV RMDN3 RPAP1 RPUSD2 RTF1 SPINT1 SPTBN5 TYRO3 VPS18 ZFYVE19

Column: 12015_2025_10896_MOESM2_ESM.pdf-755-ENSG00000185880
Genes (43): AFG2B AP4E1 ATP8B4 BLOC1S6 CEP152 COPS2 COXFA4L3 CTXN2 CYP19A1 DTWD1 DUOX1 DUOX2 DUOXA1 DUOXA2 DUT EID1 FAM227B FBN1 FGF7 GABPB1 GALK2 GATM GLDN HDC LOC128092252 MYEF2 SECISBP2L SEMA6D SHC4 SHF SLC12A1 SLC24A5 SLC27A2 SLC28A2 SLC30A4 SORD SPPL2A SQOR TERB2 TIPE3 TRPM7 USP50 USP8

Column: 12015_2025_10896_MOESM2_ESM.pdf-758-ENSG00000279268
Genes (45): AAGAB ANP32A C15orf61 CALML4 CLN6 CORO2B DENND4A DIS3L DPP8 FEM1B GLCE HACD3 IGDCC3 IGDCC4 INTS14 IQCH ITGA11 KIF23 LARP6 LCTL LRRC49 MAP2K1 MAP2K5 MEGF11 MYO9A NR2E3 PAQR5 PARP16 PIAS1 RAB11A RPL4 RPLP1 SKOR1 SLC24A1 SMAD3 SMAD6 SNAPC5 SPESP1 SPESP1-NOX5 THAP10 THSD4 TIPIN TLE3 UACA ZWILCH

Column: 12015_2025_10896_MOESM2_ESM.pdf-761-ENSG00000185787
Genes (40): ABHD17C ADAMTSL3 ANKRD34C AP3B2 ARNT2 BCL2A1 BNC1 BTBD1 C15orf40 CEMIP CFAP161 CPEB1 CTSH CTXND1 EFL1 FAH FSD2 GOLGA6L10 GOLGA6L9 HDGFL3 HOMER2 IL16 LOC128071545 MESD MEX3B MINAR1 MTHFS RAMAC RASGRF1 RPS17 SAXO2 SH3GL3 ST20-MTHFS STARD5 TLNRD1 TM6SF1 TMC3 TMED3 WHAMM ZFAND6

Column: 12015_2025_10896_MOESM2_ESM.pdf-768-ENSG00000185739
Genes (42): ABAT ALG1 ANKS3 ATF7IP2 C16orf89 C16orf96 CARHSP1 CDIP1 CORO7 CORO7-PAM16 DNAAF8 DNAJA3 EEF2KMT EMP2 GLIS2 GLYR1 GRIN2A HAPSTR1 HMOX2 LITAFD METTL22 MGRN1 NAGPA NMRAL1 NUDT16L1 PAM16 PMM2 PPL RBFOX1 ROGDI SEC14L5 SEPTIN12 SMIM22 TEKT5 TFAP4 TMEM114 TMEM186 UBALD1 UBN1 USP7 VASN ZNF500

Column: 12015_2025_10896_MOESM2_ESM.pdf-769-ENSG00000103274
Genes (43): ABCC1 ABCC6 BFAR BMERB1 CEP20 CIITA CLEC16A CPPED1 DEXI ERCC4 GSPT1 LITAF LOC400499 MARF1 MPV17L MRTFB MYH11 NDE1 NOMO1 NPIPA1 NPIPA2 NPIPA3 NPIPA5 NPIPB2 NTAN1 PARN PDXDC1 PLA2G10 PRM1 PRM2 PRM3 RMI2 RRN3 RSL1D1 SHISA9 SNN SNX29 SOCS1 TNFRSF17 TNP2 TVP23A TXNDC11 ZC3H7A

Column: 12015_2025_10896_MOESM2_ESM.pdf-770-ENSG00000103226
Genes (36): ACSM1 ACSM2A ACSM2B ACSM3 ACSM5 ARL6IP1 CCP110 CLEC19A COQ7 DCUN1D3 DNAH3 ERI2 GDE1 GP2 GPR139 GPRC5B IQCK ITPRIPL2 KNOP1 LYRM1 NOMO2 NPIPA6 NPIPA7 NPIPA8 NPIPA9 PDILT REXO5 RPS15A SMG1 SYT17 THUMPD1 TMC5 TMC7 UMOD VPS35L XYLT1

Column: 12015_2025_10896_MOESM2_ESM.pdf-771-ENSG00000011638
Genes (39): ANKS4B AQP8 ARHGAP17 CACNG3 CDR2 CHP2 COG7 CRYM DCTN5 EARS2 EEF2K ERN2 GGA2 HS3ST2 IGSF6 LCMT1 METTL9 MOSMO NDUFAB1 NPIPB4 NPIPB5 OTOA PALB2 PDZD9 PLK1 POLR3E PRKCB RBBP6 SCNN1B SCNN1G SDR42E2 SLC5A11 TNRC6A UBFD1 UQCRC2 USP31 VWA3A ZKSCAN2 ZP2

Column: 12015_2025_10896_MOESM2_ESM.pdf-773-ENSG00000167371
Genes (40): ALDOA ASPHD1 BOLA2B CD2BP2 CDIPT CORO1A DCTPP1 DOC2A FIMP1 GDPD3 HIRIP3 INO80E ITGAL KCTD13 LOC112694756 MAPK3 MVP MYL11 NPIPB13 PAGR1 PPP4C SEPHS2 SEPTIN1 SEZ6L2 SLX1A SULT1A3 TAOK2 TBC1D10B TBX6 TLCD3B TMEM219 YPEL3 ZNF48 ZNF688 ZNF689 ZNF747 ZNF764 ZNF768 ZNF771 ZNF785

Column: 12015_2025_10896_MOESM2_ESM.pdf-784-ENSG00000225614
Genes (46): ACSF3 ANKRD11 APRT CBFA2T3 CDH15 CDK10 CDT1 CHMP1A CPNE7 CTU2 CYBA DBNDD1 DEF8 DOC2B DPEP1 DRC4 FANCA GALNS IL17C LIAT1 LOC128462377 MC1R MVD PABPN1L PIEZO1 PRDM7 RFLNB RNF166 RPH3AL RPL13 SCGB1C2 SLC22A31 SNAI3 SPATA2L SPATA33 SPG7 SPIRE2 TCF25 TRAPPC2L TUBB3 VPS53 VPS9D1 ZC3H18 ZFPM1 ZNF276 ZNF778

Column: 12015_2025_10896_MOESM2_ESM.pdf-787-ENSG00000182327
Genes (45): AIPL1 ALOX12 C17orf100 C17orf107 C17orf114 C1QBP CAMTA2 CHRNE DERL2 DHX33 ENO3 FBXO39 GP1BA INCA1 KIAA0753 KIF1C LOC122526780 LOC728392 MED31 MINK1 MIS12 NLRP1 NUP88 PFN1 PIMREG PITPNM3 PLD2 PSMB6 RABEP1 RNASEK RNF167 RPAIN SCIMP SLC13A5 SLC25A11 SLC52A1 SPAG7 TEKT1 TXNDC17 USP6 WSCD1 XAF1 ZFP3 ZNF232 ZNF594

Column: 12015_2025_10896_MOESM2_ESM.pdf-788-ENSG00000161939
Genes (40): ACADVL ACAP1 ASGR1 ASGR2 BACC1 BCL6B CHRNB1 CLDN7 CLEC10A CTDNEP1 DLG4 DVL2 EIF5A ELP5 FGF11 GABARAP GPS2 KCTD11 NEURL4 NLGN2 PHF23 PLSCR3 POLR2A SENP3 SLC16A11 SLC16A13 SLC2A4 SLC35G6 SPEM1 SPEM2 SPEM3 TMEM102 TMEM256 TMEM95 TNFSF12 TNFSF12-TNFSF13 TNFSF13 TNK1 YBX2 ZBTB4

Column: 12015_2025_10896_MOESM2_ESM.pdf-790-ENSG00000133026
Genes (42): ADPRM ARHGAP44 CCDC42 CDRT15 CDRT4 CFAP52 COX10 DHRS7C DNAH9 ELAC2 FBXW10B GAS7 GLP2R GSG1L2 HS3ST3A1 HS3ST3B1 MAP2K4 MFSD6L MYH1 MYH13 MYH2 MYH3 MYH4 MYH8 MYOCD NTN1 PIK3R5 PIK3R6 PIRT PMP22 RCVRN SCO1 SHISA6 SPDYE4 STX8 TEKT3 TMEM220 TMEM238L TVP23C TVP23C-CDRT4 USP43 ZNF18

Column: 12015_2025_10896_MOESM2_ESM.pdf-799-ENSG00000131473
Genes (44): AARSD1 AOC2 AOC3 ATP6V0A1 BECN1 C17orf113 CAVIN1 CCR10 CNP CNTD1 CNTNAP1 COA3 COASY DHX58 DNAJC7 EZH1 G6PC1 GHDC HCRT HSD17B1 HSPB9 KAT2A KCNH4 MLX NAGLU NKIRAS2 ODAD4 PLEKHH3 PSMC3IP PSME3 PTGES3L PTGES3L-AARSD1 RAB5C RAMP2 RETREG3 RUNDC1 STAT3 STAT5A STAT5B TUBG1 TUBG2 VPS25 WNK4 ZNF385C

Column: 12015_2025_10896_MOESM2_ESM.pdf-801-ENSG00000131095
Genes (43): ACBD4 ARHGAP27 ARL17A ARL17B C1QL1 CDC27 CRHR1 DCAKD EFCAB13 FAM187A FMNL1 GOSR2 HEXIM1 HEXIM2 ITGB3 KANSL1 KIF18B KPNB1 LINC02210-CRHR1 LRRC37A LRRC37A2 LRRC46 MAP3K14 MAPT MRPL10 MYL4 NMT1 NPEPPS NSF OSBPL7 PLCD3 PLEKHM1 RPRML SCRN2 SP2 SP6 SPATA32 SPPL2C STH TBKBP1 TBX21 WNT3 WNT9B

Column: 12015_2025_10896_MOESM2_ESM.pdf-808-ENSG00000177728
Genes (43): AANAT ACOX1 CASKIN2 CDK3 CYGB ERLN EVPL EXOC7 FBF1 FOXJ1 GALK1 GALR2 H3-3B ITGB4 JMJD6 LLGL2 LOC122455342 METTL23 MRPL38 MXRA7 MYO15B PRCD PRPSAP1 QRICH2 RECQL5 RHBDF2 RNF157 SAP30BP SMIM5 SPHK1 SRP68 ST6GALNAC1 ST6GALNAC2 TEN1 TRIM47 TRIM65 TSEN54 UBALD2 UBE2O UNC13D UNK WBP2 ZACN

Column: 12015_2025_10896_MOESM2_ESM.pdf-815-ENSG00000132874
Genes (33): ACAA2 ARK2C ARK2N ATP5F1A C18orf32 CFAP53 CTIF CXXC1 DYM ELOA2 EPG5 HAUS1 HDHD2 IER3IP1 KATNAL2 LIPG LOXHD1 MAPK4 MBD1 MRO MYO5B PIAS2 PSTPIP2 RPL17 RPL17-C18orf32 SIGLEC15 SKA1 SKOR2 SLC14A1 SMAD2 SMAD7 ST8SIA5 ZBTB7C

Column: 12015_2025_10896_MOESM2_ESM.pdf-819-ENSG00000279753
Genes (42): ABCA7 ABHD17A ADAMTSL5 ADAT3 AP3D1 APC2 ARHGAP45 ATP5F1D ATP8B3 BTBD2 C19orf25 CBARP CIRBP CSNK1G2 DAZAP1 DOT1L EFNA2 GAMT GPX4 IZUMO4 KLF16 MBD3 MEX3D MIDN MKNK2 MOB3A NDUFS7 ONECUT3 PCSK4 PLEKHJ1 PLK5 POLR2E PWWP3A REEP6 REXO1 RPS15 SBNO2 SCAMP4 SF3A2 STK11 TCF3 UQCR11

Column: 12015_2025_10896_MOESM2_ESM.pdf-824-ENSG00000142347
Genes (45): ACTL9 ADAMTS10 ANGPTL6 COL5A3 DNMT1 EIF3G FBXL12 ICAM1 ICAM4 ICAM5 MBD3L1 MRPL4 MUC16 NFILZ OLFM2 OR1M1 OR2Z1 OR7D2 OR7D4 OR7E24 OR7G1 OR7G2 OR7G3 P2RY11 PIN1 PPAN PPAN-P2RY11 RDH8 S1PR2 SHFL UBL5 ZGLP1 ZNF121 ZNF177 ZNF266 ZNF317 ZNF426 ZNF558 ZNF559 ZNF559-ZNF177 ZNF560 ZNF561 ZNF562 ZNF699 ZNF846

Column: 12015_2025_10896_MOESM2_ESM.pdf-830-ENSG00000105639
Genes (40): ARMC6 ARRDC2 CCDC124 CERS1 CIST1 COMP COPE CRLF1 CRTC1 DDX49 ELL FKBP8 GDF1 GDF15 HOMER3 IFI30 IL12RB1 IQCN ISYNA1 JUND KCNN1 KLHL26 KXD1 LRRC25 LSM4 MAST3 MPV17L2 PDE4C PGPEP1 PIK3R2 RAB3A REX1BD RPL18A SLC25A42 SLC5A5 SSBP4 SUGP2 TMEM59L UBA52 UPF1

Column: 12015_2025_10896_MOESM2_ESM.pdf-831-ENSG00000064545
Genes (38): ATP13A1 BORCS8 CILP2 GATAD2A GMIP HAPLN4 LPAR2 MAU2 NCAN NDUFA13 NR2C2AP PBX4 RFXANK SUGP1 TM6SF2 TSSK6 YJEFN3 ZNF100 ZNF101 ZNF14 ZNF253 ZNF429 ZNF43 ZNF430 ZNF431 ZNF486 ZNF493 ZNF506 ZNF626 ZNF66 ZNF682 ZNF708 ZNF714 ZNF737 ZNF738 ZNF85 ZNF90 ZNF93

Column: 12015_2025_10896_MOESM2_ESM.pdf-832-ENSG00000160321
Genes (39): ANKRD27 C19orf12 CCNE1 CEP89 DPY19L3 FAAP24 GPATCH1 LRP3 NUDT19 PDCD5 PLEKHF1 POP4 RGS9BP RHPN2 RPSA2 SLC7A9 TDRD12 TSHZ3 UQCRFS1 URI1 VSTM2B WDR88 ZNF254 ZNF257 ZNF492 ZNF507 ZNF536 ZNF675 ZNF676 ZNF681 ZNF723 ZNF724 ZNF726 ZNF728 ZNF729 ZNF730 ZNF91 ZNF98 ZNF99

Column: 12015_2025_10896_MOESM2_ESM.pdf-845-ENSG00000168995
Genes (46): C19orf84 CD33 CEACAM18 CLDND2 ETFB FPR1 FPR2 FPR3 HAS1 IGLON5 LIM2 LOC122539214 NKG7 PPP2R1A SIGLEC10 SIGLEC12 SIGLEC14 SIGLEC5 SIGLEC6 SIGLEC8 SIGLECL1 SPACA6 VSIG10L ZNF175 ZNF350 ZNF432 ZNF480 ZNF528 ZNF534 ZNF577 ZNF578 ZNF600 ZNF610 ZNF611 ZNF613 ZNF614 ZNF615 ZNF616 ZNF649 ZNF701 ZNF766 ZNF808 ZNF83 ZNF836 ZNF841 ZNF880

Column: 12015_2025_10896_MOESM2_ESM.pdf-846-ENSG00000198538
Genes (46): CACNG6 CACNG7 CACNG8 CNOT3 DPRX ERVV-1 ERVV-2 LAIR1 LENG1 LILRA4 LILRA5 LILRA6 LILRB2 LILRB3 LILRB5 MBOAT7 MYADM NDUFA3 NLRP12 OSCAR PRKCG PRPF31 RPS9 TARM1 TFPT TMC4 TSEN34 VN1R2 VN1R4 VSTM1 ZNF160 ZNF320 ZNF331 ZNF347 ZNF415 ZNF468 ZNF525 ZNF665 ZNF677 ZNF761 ZNF765 ZNF813 ZNF816 ZNF816-ZNF321P ZNF845 ZNF888

Column: 12015_2025_10896_MOESM2_ESM.pdf-852-ENSG00000088827
Genes (46): ADISSP ADRA1D ANKEF1 AP5S1 BMP2 BTBD3 CDC25B CDS2 CENPB CHGB CRLS1 ESF1 FERMT1 GPCPD1 HAO1 HSPA12B ISM1 JAG1 LAMP5 LOC128706665 LOC128706666 LRRN4 MAVS MCM8 MKKS PAK5 PANK2 PCNA PLCB1 PLCB4 PRND PRNP PROKR2 RASSF2 RNF24 SHLD1 SLC23A2 SLX4IP SMOX SNAP25 SPEF1 SPTLC3 TASP1 TMEM230 TMX4 TRMT6

Column: 12015_2025_10896_MOESM2_ESM.pdf-859-ENSG00000064655
Genes (46): ADNP ARFGEF2 ATP9A AURKA B4GALT5 BCAS1 BCAS4 CASS4 CBLN4 CEBPB CSE1L CSTF1 CYP24A1 DDX27 DOK5 DPM1 GCNT7 KCNB1 KCNG1 MC3R MIMS2 MOCS3 NCOA3 NFATC2 PARD6B PEDS1 PEDS1-UBE2V1 PFDN4 PREX1 PTGIS PTPN1 RIPOR3 RNF114 RTF2 SALL4 SLC9A8 SNAI1 SPATA2 STAU1 SULF2 TSHZ2 UBE2V1 ZFP64 ZMYND8 ZNF217 ZNFX1

Column: 12015_2025_10896_MOESM2_ESM.pdf-860-ENSG00000124103
Genes (42): ADRM1 ANKRD60 APCDD1L ATP5F1E BMP7 CABLES2 CDH26 CDH4 CIMIP1 CTCFL CTSZ EDN3 FAM209B FAM217B GNAS HRH3 LAMA5 LSM14B MTG2 NELFCD OSBPL2 PCK1 PHACTR3 PMEPA1 PPP1R3D PRELID3B PSMA7 RAB22A RAE1 RBBP8NL RBM38 RPS21 SPO11 SS18L1 STX16 SYCP2 TAF4 TFAP2C TUBB1 VAPB ZBP1 ZNF831

Column: 12015_2025_10896_MOESM2_ESM.pdf-864-ENSG00000244362
Genes (45): ATP5PO CFAP298 CFAP298-TCP10L CRYZL1 DNAJC28 DONSON EPCIP EVA1C GART HUNK IFNAR1 IFNAR2 IFNAR2-IL10RB IFNGR2 IL10RB ITSN1 KRTAP11-1 KRTAP19-8 KRTAP20-1 KRTAP20-2 KRTAP20-3 KRTAP20-4 KRTAP21-1 KRTAP21-2 KRTAP21-3 KRTAP22-1 KRTAP22-2 KRTAP6-1 KRTAP6-2 KRTAP6-3 KRTAP7-1 KRTAP8-1 MIS18A MRAP OLIG1 OLIG2 PAXBP1 SCAF4 SOD1 SON SYNJ1 TCP10L TIAM1 TMEM50B URB1

Column: 12015_2025_10896_MOESM2_ESM.pdf-867-ENSG00000221837
Genes (46): ADA2 ADARB1 ATP6V1E1 BCL2L13 BID C21orf58 CCT8L2 CECR2 COL18A1 COL6A1 COL6A2 DIP2A FTCD GAB4 HDHD5 IL17RA ITGB2 KRTAP10-10 KRTAP10-11 KRTAP10-12 KRTAP12-1 KRTAP12-2 KRTAP12-3 KRTAP12-4 LOC128092249 LSS MCM3AP MICAL3 OR11H1 PCBP3 PCNT PEX26 POFUT2 POTEH PRMT2 PTTG1IP S100B SLC19A1 SLC25A18 SLX9 SPATC1L SUMO3 TMEM121B UBE2G2 XKR3 YBEY

Column: 12015_2025_10896_MOESM2_ESM.pdf-874-ENSG00000100065
Genes (43): ANKRD54 APOBEC3A APOBEC3B APOBEC3C APOBEC3D APOBEC3F BAIAP2L2 C22orf23 CBX6 CBY1 CDC42EP1 CSNK1E DDX17 DMC1 DNAL4 EIF3L FAM227A GALR3 GCAT GGA1 GTPBP1 H1-0 JOSD1 KCNJ4 KDELR3 LGALS1 LGALS2 MAFF MICALL1 NOL12 NPTXR PDXP PICK1 PLA2G6 POLR2F SH3BP1 SLC16A8 SOX10 SUN2 TMEM184B TOMM22 TPTEP2-CSNK1E TRIOBP

Column: 12015_2025_10896_MOESM2_ESM.pdf-876-ENSG00000159958
Genes (43): A4GALT ARFGAP3 ARHGAP8 ATP5MGL BIK CENPM CYB5R3 CYP2D6 EFCAB6 KIAA0930 MCAT MPPED1 NAGA NDUFA6 NFAM1 NUP50 PACSIN2 PARVB PARVG PHETA2 PHF21B PNPLA3 PNPLA5 POLDIP3 PRR5 PRR5-ARHGAP8 RRP7A RTL6 SAMM50 SCUBE1 SEPTIN3 SERHL2 SHISAL1 SIRAL2 SMDT1 SMIM45 SULT4A1 TCF20 TSPO TTLL1 TTLL12 UPK3A WBP2NL

Column: 12015_2025_10896_MOESM2_ESM.pdf-878-ENSG00000205560
Genes (45): ACR AKAP17A ANOS1 ARSA ARSD ARSF ARSH ARSL ASMT ASMTL CD99 CHKB CLDN34 CRLF2 CSF2RA DHRSX FAM9A FAM9B GPR143 GTPBP6 GYG2 IL3RA MAPK8IP2 MXRA5 NLGN4X P2RY8 PLCXD1 PNPLA4 PPP2R3B PRKX PUDP RABL2B SHANK3 SHOX SHROOM2 SLC25A6 STS TBL1X VCX VCX2 VCX3A VCX3B WWC3 XG ZBED1

Column: 12015_2025_10896_MOESM2_ESM.pdf-880-ENSG00000102098
Genes (47): ACOT9 ADGRG2 APOO ARX BCLAF3 CBLL2 CDKL5 CNKSR2 CXorf58 DCAF8L1 DCAF8L2 DDX53 EIF1AX EIF2S3 IL1RAPL1 KLHL15 KLHL34 LOC127933115 MAGEB10 MAGEB18 MAGEB2 MAGEB5 MAGEB6 MAGEB6B MAP3K15 MAP7D2 MBTPS2 PCYT1B PDHA1 PDK3 PHEX PHKA2 POLA1 PPEF1 PPP4R3C PRDX4 PTCHD1 RPS6KA3 RS1 SAT1 SH3KBP1 SMPX SMS SUPT20HL1 SUPT20HL2 YY2 ZFX

Column: 12015_2025_10896_MOESM2_ESM.pdf-883-ENSG00000102109
Genes (42): AKAP4 BMP15 CACNA1F CCDC120 CCDC22 CCNB3 CLCN5 DGKK FOXP3 GAGE1 GAGE10 GAGE12B GAGE12C GAGE12D GAGE12E GAGE12F GAGE12G GAGE12H GAGE12J GAGE13 GAGE2A GPKOW GRIPAP1 KCND1 MAGIX NUDT10 OTUD5 PAGE1 PAGE4 PIM2 PLP2 PPP1R3F PQBP1 PRAF2 PRICKLE3 SHROOM4 SLC35A2 SYP TFE3 TIMM17B USP27X WDR45

Column: 12015_2025_10896_MOESM2_ESM.pdf-885-ENSG00000189299
Genes (47): AMER1 AR ARHGEF9 ARR3 ASB12 AWAT1 AWAT2 DGAT2L6 DLG3 EDA EDA2R EFNB1 FAAH2 GDPD2 HEPH IGBP1 KIF4A KLF8 LAS1L LOC128031833 MSN MTMR8 NALF2 NBDY NLRP2B OPHN1 OTUD6A P2RY4 PDZD11 PJA1 RAB41 RRAGB SLC7A3 SNX12 SPIN2A SPIN2B SPIN3 SPIN4 STARD8 TEX11 UBQLN2 VSIG4 YIPF6 ZC3H12B ZC4H2 ZXDA ZXDB

Column: 12015_2025_10896_MOESM2_ESM.pdf-886-ENSG00000184481
Genes (44): ABCB7 CDX4 CHIC1 CITED1 CXCR3 CXorf49 CXorf49B CXorf65 DMRTC1 DMRTC1B ERCC6L FAM236A FAM236B FAM236C FAM236D GCNA GJB1 HDAC8 IL2RG ITGB1BP2 LOC101059915 MAGEE1 MAGEE2 MED12 NAP1L2 NEXMIF NHSL2 NLGN3 NONO OGT PABPC1L2A PABPC1L2B PBDC1 PHKA1 PIN4 RLIM RPS4X RTL5 SLC16A2 TAF1 UPRT ZCCHC13 ZDHHC15 ZMYM3

Column: 12015_2025_10896_MOESM2_ESM.pdf-888-ENSG00000188917
Genes (44): ARMCX1 ARMCX2 ARMCX3 ARMCX4 ARMCX5 ARMCX5-GPRASP2 ARMCX6 BEX1 BEX2 BEX3 BEX4 BEX5 BTK CENPI DRP2 GLA GPRASP1 GPRASP2 GPRASP3 HNRNPH2 MORF4L2 NXF2 NXF2B NXF3 RAB40A RAB40AL RPL36A RPL36A-HNRNPH2 TAF7L TCEAL1 TCEAL2 TCEAL3 TCEAL4 TCEAL5 TCEAL7 TCEAL8 TCEAL9 TCP11X1 TCP11X2 TIMM8A TMEM31 TMEM35A TMSB15A ZMAT1

Column: 12015_2025_10896_MOESM2_ESM.pdf-893-ENSG00000129680
Genes (45): ADGRG4 AFF2 ARHGEF6 ATP11C BRS3 CD40LG CXorf51A CXorf51B CXorf66 EOLA1 F9 FGF13 FMR1 FMR1NB GPR101 HAPSTR2 HSFX2 HSFX3 HTATSF1 IDS LDOC1 LOC122319696 MAGEA11 MAGEA9B MAGEC1 MAGEC2 MAGEC3 MCF2 RBMX SLITRK2 SLITRK4 SOX3 SPANXA1 SPANXA2 SPANXB1 SPANXC SPANXD SPANXN1 SPANXN2 SPANXN3 SPANXN4 TMEM185A UBE2NL VGLL1 ZIC3

Column: 12015_2025_10896_MOESM2_ESM.pdf-896-ENSG00000288722
Genes (45): AKAP17A AMELY ASMT ASMTL BRCC3 CD99 CLIC2 CMC4 CRLF2 CSF2RA DHRSX F8A2 F8A3 FUNDC2 GTPBP6 H2AB2 H2AB3 IL3RA IL9R MTCP1 P2RY8 PCDH11Y PLCXD1 PPP2R3B RAB39B RPS4Y1 SHOX SLC25A6 SPRY3 SRY TBL1Y TGIF2LY TMLHE TSPY1 TSPY10 TSPY2 TSPY3 TSPY4 TSPY8 TSPY9 USP9Y VAMP7 VBP1 ZBED1 ZFY

Column: 12015_2025_10896_MOESM2_ESM.pdf-897-ENSG00000067048
Genes (29): BPY2 BPY2B BPY2C CDY1 CDY1B CDY2A CDY2B DAZ1 DAZ2 DAZ3 DAZ4 EIF1AY HSFY1 HSFY2 IL9R KDM5D NLGN4Y RBMY1A1 RBMY1B RBMY1D RBMY1E RBMY1F RBMY1J RPS4Y2 TMSB4Y UTY VAMP7 VCY VCY1B
